Paper: PMC1479379
Gene lists read by software from the paper's tables and supplementary files (Rummagene). Names were converted to human gene symbols, whatever the organism studied; row order is not kept.

Column: 1475-2867-6-5.nxml--Unnamed_0
Caption: SSTR1 colocalized with ErbB1 (22% of cells) at the cell membrane and intracellularly (Table **3**)  Colocalization of SSTR1-5 with ErbB1-4 in MCF-7 and MDA-MB-231 cellsSSTR1SSTR2SSTR3SSTR4SSTR5
Genes (5): SSTR4 SSTR5 SSTR1 SSTR2 SSTR3
